Gene lists read by software from the paper's tables and supplementary files (Rummagene). Names were converted to human gene symbols, whatever the organism studied; row order is not kept.

Genes (20): PTK2B, COX19, GPD1, ENO1, PGM2, COX16, COX18, CLC, ENO2, ESRRA, SLC5A5, NDEL1, ESRRB, PCK1, FBP1, COX11, CHCHD7, ADH1A, ACSL1, COX20
Column: pcbi.1008891.s009.xlsx-OnOff_regulatory_respiration-genes
Caption: between the model predictions and in-depth results from the protein predictions are available in **S1 Data**  Data related to enzyme usages and protein prediction.(XLSX)  Click here for additional data file

Genes (12): ENO1, HK2, ESRRA, COX16, CHCHD7, COX11, COX18, GPD1, COX19, ENO2, COX20, SLC5A5
Column: pcbi.1008891.s009.xlsx-OnOff_regulatory_fermentation-genes

Paper: PMC8059808
